Paper: PMC8684646 (part 11 of 11)
Source: Rummagene, which extracts columns of genes from supplementary tables. Genes are given as human symbols even where the study used another organism, and not in the table's order.

Column: 13099_2021_474_MOESM6_ESM.xlsx-G_Porphyromonadaceae_RNT-ens_gene_id; 13099_2021_474_MOESM6_ESM.xlsx-G_Porphyromonadaceae_RNT-mol_name
Caption: The integral fine mapping results are shown in Additional file 5, **6**  Additional file 6: Table S6. Fine mapping results for gut microbiota in transverse colon
Genes (65): SH3GLB2, CCT8, URM1, RBM23, ENDOG, RPGRIP1, AK1, ENTREP2, GPR180, ARHGEF11, GLMP, EFHB, TECTA, CPNE8, PHYHD1, TTC24, OAF, RFC1, ANO5, NAXE, GOLGA8H, TGDS, SDCBP, SLC39A2, C9orf78, ZNF236, TOX4, RAB2A, DRC12, HEMK2, FBLL1, RPS3A, F10, DPM2, NOMO3, RIT1, DCT, TLCD5, KLHL5, SPOUT1, CNTN1, ADGRL4, CRAT, VPS11, GRTP1, CHRFAM7A, SDCCAG8, ODF2, FBXL17, CAPZA2, POU2F3, DCLK2, GATB, ATP11A, HAUS4, RWDD2B, PIP5KL1, CLDN10, NAIF1, BGLAP, OXA1L, PTPA, LTN1, CA8, PKN3

Column: 13099_2021_474_MOESM6_ESM.xlsx-G_Prevotellaceae_RNT-ens_gene_id; 13099_2021_474_MOESM6_ESM.xlsx-G_Prevotellaceae_RNT-mol_name
Caption: The integral fine mapping results are shown in Additional file 5, **6**  Additional file 6: Table S6. Fine mapping results for gut microbiota in transverse colon
Genes (136): PILRA, GFM1, DDX20, CHID1, CDC25B, RALGAPA1, MAP1LC3A, PLLP, AFAP1, PRELID3A, SELPLG, SEH1L, NDUFA12, LMTK1, ACOX3, SIRT3, MLF1, TRMT44, ZSCAN21, GALC, ARMC7, NPLOC4, OGFOD3, MUC3A, RBM12B, B4GALNT4, TSPAN10, DCXR, CHPF2, VAMP1, RIC8A, TMEM80, RADIL, LXN, CLEC4M, CLEC4G, CCSAP, CYTH3, AGA, CD151, RTN4RL1, DPH1, PIP4K2A, RNH1, POLR2C, WDR81, LRRC56, PDE6G, CDH26, MBLAC1, TMEM230, RALY, PSMG2, PRORP, RPA1, PACRG, SNRPF, WDR7, HRAS, TMEM176B, BET1L, PTDSS2, RMC1, PGGHG, ZKSCAN5, CYP3A7, PILRB, ALDH7A1, TRIP6, GPR108, TAPBPL, SERPINF2, CYBC1, RSRC1, YES1, RAB4A, PIDD1, SERPINF1, CNPY4, ARL16, CERS4, GPR158, PHRF1, NUP133, INTS8, CCZ1, L3MBTL4, TTC6, WSCD2, CCDC137, RIC8B, PWP1, NOM1, RARRES1, BBS2, MANEA, NDUFAF6, C3orf38, LPCAT2, SPATA7, ST7L, NPC1, EPB41L3, TRIM4, SLC38A10, MTNAP1, PCOLCE, CRACR2B, ADD3, VIRMA, ENOSF1, ADGRE1, ZNF519, MPPE1, POLI, ANO2, PGBD5, PDP1, XAB2, PSMD13, ZNF384, OVGP1, MAVS, TMEM263, ATP5PD, EPO, SLC25A41, CEP192, OXLD1, CGGBP1, SAP25, SLC29A4, AP4M1, SMYD4, POMT1, TP53INP2

Column: 13099_2021_474_MOESM6_ESM.xlsx-G_Prevotella_RNT-ens_gene_id; 13099_2021_474_MOESM6_ESM.xlsx-G_Prevotella_RNT-mol_name
Caption: The integral fine mapping results are shown in Additional file 5, **6**  Additional file 6: Table S6. Fine mapping results for gut microbiota in transverse colon
Genes (81): CCDC15, SCTR, HTR1D, CCDC7, DCPS, ABO, TTC4, CHEK1, AK8, MARCO, PRP4K, RBM43, BARX2, RAPGEF6, PCMTD1, MLPH, CASP1, DDX31, AHDC1, RALB, USP24, RCCD1, ECI2, ADAMTS13, NBPF3, PHACTR4, FBXO43, ACSL6, SV2B, CROCC, STEAP3, CASP5, SURF1, SURF6, NBPF1, MROH7, RPA2, ZNF774, DBH, MECR, CASP4, CHSY3, TMEM132B, MAN2A2, SNX31, SARDH, DYNC2I1, SMPDL3B, SEC61A2, TMEM37, TMEM218, ESPNL, SLC22A4, KLHDC7A, NFRKB, CIB1, VAV2, SPAG1, ECHDC3, ROBO3, CDKAL1, USP48, BRD3OS, SLC22A5, ESYT2, KIF3A, RBM44, MESP1, UTP25, APLP2, AKAP3, CARF, EPB41L5, YWHAZ, PADI2, IQGAP1, SLC9A1, FES, HINT1, FOXRED1, PUS3

Column: 13099_2021_474_MOESM6_ESM.xlsx-G_Proteobacteria_RNT-ens_gene_id; 13099_2021_474_MOESM6_ESM.xlsx-G_Proteobacteria_RNT-mol_name
Caption: The integral fine mapping results are shown in Additional file 5, **6**  Additional file 6: Table S6. Fine mapping results for gut microbiota in transverse colon
Genes (99): NOSTRIN, NFRKB, ACADSB, LOX, ACSM1, TMEM232, DBNDD2, BTBD16, CLN8, ZNF736, GOLGA8B, DNTTIP1, PLEKHH2, TOR1A, BLTP3A, NPHP4, NUTM1, ARHGEF10, BAK1, FASTKD1, BARX2, RPS18, BRD2, PPIC, TTC21A, ILRUN, KBTBD2, PLEKHA1, TSLP, TOMM34, SLC12A6, SYS1, BMPER, CHCHD10, WFDC12, SNRPC, IP6K3, SLC25A46, APLP2, SPC25, CFAP210, SNX2, NSUN7, NPIPB4, SLC35A5, DNAH3, GTPBP8, N4BP2, RPS10, PHOSPHO2, GORASP1, PPM1F, SRBD1, YDJC, CAMKMT, CFAP44, RPL14, TACC2, SMIM8, ARMS2, GNAZ, EXOG, ACSM5, LRPPRC, C9orf78, TNFRSF11B, SH3GLB2, BCR, WDR36, ITPR3, SRPK1, WFDC3, XYLB, TOR1B, TAF11, WFDC10B, DROSHA, ATP6V1E2, DMBT1, RPL10A, PLTP, MOBP, CHRM5, RBM11, FBXL17, C10orf88, RPSA, THAP3, SPATA25, MYOM2, PATJ, CRAT, DHRS9, OSER1, LEMD2, ABHD10, CNR1, CRYM, RNF207

Column: 13099_2021_474_MOESM6_ESM.xlsx-G_Rhodospirillaceae_RNT-ens_gene_id; 13099_2021_474_MOESM6_ESM.xlsx-G_Rhodospirillaceae_RNT-mol_name
Caption: The integral fine mapping results are shown in Additional file 5, **6**  Additional file 6: Table S6. Fine mapping results for gut microbiota in transverse colon
Genes (70): STX17, CCT6B, PPP2R1A, FIS1, ZNF320, ARSJ, LIG3, ZNF677, ACOX2, PMS1, NDUFA3, ZNF528, NT5C3B, ORMDL1, AHI1, ZNF160, XPC, AKAP19, CNKSR3, NAGLU, LILRA3, VPS13C, RPP14, HBS1L, SENP7, ZNF385C, HIBCH, ZNF880, TFB1M, HSD17B1, TNFRSF11B, ZNF761, KRT9, PLPPR1, HPS3, PDHB, AP1S1, KCNH4, ZNF816, AGTR1, MTO1, INPP1, RPS9, INVS, LAIR2, TMC4, ZNF83, ERP44, ZNF611, GIGYF1, ZNF600, SAP25, ZNF415, UFSP1, MUC3A, ABHD6, ZNF701, ALDH8A1, PCOLCE, TMEM101, TRIP6, ASNSD1, EPO, TMEM98, GLS, OSCAR, COL15A1, TUBG2, SLC17A5, DHX58

Column: 13099_2021_474_MOESM6_ESM.xlsx-G_Roseburia_RNT-ens_gene_id; 13099_2021_474_MOESM6_ESM.xlsx-G_Roseburia_RNT-mol_name
Caption: The integral fine mapping results are shown in Additional file 5, **6**  Additional file 6: Table S6. Fine mapping results for gut microbiota in transverse colon
Genes (53): MZF1, REST, GSTM3, ZNF417, FBXL17, ABHD12, ZNF749, ARL9, GSTM1, ZNF135, FASTKD3, ZNF773, ZNF772, CLCC1, LGALS3, ZNF587, ZNF550, PSRC1, DUSP15, SRP72, ZNF586, DNMT3B, ZIK1, NOL4L, ZNF419, TTLL9, SLC27A5, AMIGO1, COMMD7, DRAM2, NINL, ATXN7L2, ZNF837, MYLK2, ZNF337, ZNF304, EXOC1, AASDH, ZNF544, MAPRE1, PYGB, ZNF211, DMRTA1, STXBP3, RPS5, SRD5A3, CABCOCO1, APMAP, GSTM4, ZFP28, ZNF132, ZNF584, GSTM5

Column: 13099_2021_474_MOESM6_ESM.xlsx-G_Ruminococcaceae_RNT-ens_gene_id; 13099_2021_474_MOESM6_ESM.xlsx-G_Ruminococcaceae_RNT-mol_name
Caption: The integral fine mapping results are shown in Additional file 5, **6**  Additional file 6: Table S6. Fine mapping results for gut microbiota in transverse colon
Genes (43): MIPEP, MPHOSPH8, WDR35, LBH, INCENP, TPK1, MYRF, KLKB1, CABCOCO1, TMEM179B, FAM111A, FAM149A, FADS2, CDRT15, ZNF333, ARMC7, TTC9C, DTX4, LCLAT1, F11, MS4A2, TOGARAM2, C1QTNF9, GLYATL1, ADGRL1, TMEM132A, ATP5PD, MS4A10, TMEM216, MTNAP1, MS4A14, MS4A7, PRPF19, BSCL2, GALNT10, RGS5, NSUN6, MS4A12, TRMT61B, CENPU, IFT88, ALDH9A1, ASRGL1

Column: 13099_2021_474_MOESM6_ESM.xlsx-G_Ruminococcus2_RNT-ens_gene_id; 13099_2021_474_MOESM6_ESM.xlsx-G_Ruminococcus2_RNT-mol_name
Caption: The integral fine mapping results are shown in Additional file 5, **6**  Additional file 6: Table S6. Fine mapping results for gut microbiota in transverse colon
Genes (7): FAM171B, MNMIP1, GJB5, LRP1B, OMA1, GULP1, EVA1B

Column: 13099_2021_474_MOESM6_ESM.xlsx-G_Ruminococcus_RNT-ens_gene_id
Caption: The integral fine mapping results are shown in Additional file 5, **6**  Additional file 6: Table S6. Fine mapping results for gut microbiota in transverse colon
Genes (73): KLF15, TMEM51, CAPS2, RBM11, CPLANE2, ZNF736, ACAD9, GLRX3, ZNF670, VAV2, SARDH, TATDN3, CHRNA5, FHAD1, KRR1, SURF1, CASP9, NBPF1, TDRD6, CLCNKB, ZNF124, DDX31, PSMA4, ERV3-1, SLC25A27, AP3B1, KBTBD12, NSL1, LARS1, ADGRF4, SCCPDH, BARD1, SCAMP1, ABO, PRELID2, CLIC5, GUSB, ARHGEF19, MGLL, TPRA1, RABGEF1, TBC1D2B, CLCNKA, TBCA, ACSBG1, MTHFS, CIB2, GM2A, ALG5, GLIPR1, ZNF107, IREB2, BRD3OS, CROCC, DBH, GLIPR1L1, CRCP, ZNF669, ADAMTS13, ANGEL2, SURF6, SUPT3H, ZBED3, ZNF273, AK8, FAT2, WDR41, CHST13, ATOX1, FLVCR1, TMED3, GLIPR1L2, SLC36A1

Column: 13099_2021_474_MOESM6_ESM.xlsx-G_Ruminococcus_RNT-mol_name
Caption: The integral fine mapping results are shown in Additional file 5, **6**  Additional file 6: Table S6. Fine mapping results for gut microbiota in transverse colon
Genes (75): GUSB, ADGRF4, LARS1, AK8, WDR41, ZNF117, TPRA1, SLC25A27, SARDH, SCAMP1, RBM11, TBC1D2B, CASP9, BRD3OS, GM2A, KLF15, PRELID2, CHST13, BARD1, ZNF124, CHRNA5, CROCC, CPLANE2, KBTBD12, NBPF1, ERV3-1, MTHFS, ABO, CLCNKB, SURF6, GLIPR1L1, SLC36A1, FHAD1, ZNF273, CLIC5, CLCNKA, ZNF669, CIB2, ADAMTS13, DDX31, ZNF736, SURF1, FAT2, SUPT3H, MGLL, TMEM51, SCCPDH, FLVCR1, KRR1, GLIPR1, ALG5, TDRD6, GLRX3, CRCP, RABGEF1, TATDN3, IREB2, AP3B1, TBCA, VAV2, ZNF107, DBH, NSL1, TMED3, ATOX1, ARHGEF19, PDE8B, ACSBG1, CAPS2, GLIPR1L2, ZBED3, PSMA4, ZNF670, ANGEL2, ACAD9

Column: 13099_2021_474_MOESM6_ESM.xlsx-G_Senegalimassilia_RNT-ens_gene_id; 13099_2021_474_MOESM6_ESM.xlsx-G_Senegalimassilia_RNT-mol_name
Caption: The integral fine mapping results are shown in Additional file 5, **6**  Additional file 6: Table S6. Fine mapping results for gut microbiota in transverse colon
Genes (78): MYOM3, AP3M1, ANKRD36, RPS10, WDPCP, LRMDA, FAM178B, ADRA2B, RBBP9, PPIC, TAF11, NOSTRIN, ANKRD36C, NEURL3, VDAC2, G6PC2, NIPAL3, ZNF514, ANKDD1B, RHD, ANKRD36B, ADK, UNC50, ITPRIPL1, SNRPC, SRPK1, BRD2, MIMS2, ASTE1, PNRC2, SNX2, CFAP70, NEK11, FAHD2B, ADRA1B, ITPR3, MNMIP1, SRBD1, LOX, ACTR1B, CNGA3, ZDHHC2, RPS18, DHRS9, PLEKHH2, HTR1D, PDGFRL, NRCAM, BAK1, KCNIP3, EVA1B, KLHL9, ILRUN, THAP5, PCM1, SPC25, LEMD2, LDLRAP1, PTBP2, GJB5, GPAT2, UBLCP1, CNNM4, MTMR7, ZNF436, CIAO1, NSA2, B3GALT1, RPL10A, POC5, ALG1L2, BLTP3A, ATP6V1E2, STK39, ASAH1, LRPPRC, IP6K3, CAMKMT

Column: 13099_2021_474_MOESM6_ESM.xlsx-G_Sporobacter_RNT-ens_gene_id; 13099_2021_474_MOESM6_ESM.xlsx-G_Sporobacter_RNT-mol_name
Caption: The integral fine mapping results are shown in Additional file 5, **6**  Additional file 6: Table S6. Fine mapping results for gut microbiota in transverse colon
Genes (79): ZNF43, CASP5, ARHGEF40, SEC61A2, ZNF257, PHYH, PNP, BTRC, POLG, SHF, TAF1B, BORCS5, VWA5B1, LYZ, ZNF98, TRIM69, AFG2B, EMC1, SLC68A1, CERS4, GPR19, XAB2, YEATS2, FRS2, CLEC4G, KLHL33, ZNF66, PSMD2, ZNF738, SPG11, YEATS4, CATSPER2, ZNF431, RPS6, WDR93, PRR4, MFGE8, TMEM45A, GPR108, CASP4, SLC24A2, SNX13, MESP1, AP3S2, RRM2, NUP107, ZNF208, ZNF429, ZNF100, FRMD5, ZNF493, LPIN1, ADGRE1, OSGEP, BORCS7, PEX11A, CCNB1IP1, CLEC4M, RTP4, TICRR, ZNF708, SFXN2, AS3MT, SLC66A1, SLC25A41, VPS8, SLC28A2, SLC39A2, RETREG1, PARP2, ZNF492, PLA2G2C, CCT2, RPGRIP1, KLHDC7A, CASP1, OTUD3, ZNF714, GRHL1

Column: 13099_2021_474_MOESM6_ESM.xlsx-G_Streptococcus_RNT-ens_gene_id; 13099_2021_474_MOESM6_ESM.xlsx-G_Streptococcus_RNT-mol_name
Caption: The integral fine mapping results are shown in Additional file 5, **6**  Additional file 6: Table S6. Fine mapping results for gut microbiota in transverse colon
Genes (45): DHRS9, NDUFA10, WRN, PLA2G4E, CEP192, CATSPER2, TUBGCP4, CFAP210, FASTKD1, AK2, ZSCAN29, MAPDA, PEF1, NOC3L, MAB21L4, NAP1L5, LCMT2, C1QTNF9, MPPE1, A3GALT2, CAPN3, LRRC57, SEH1L, PHOSPHO2, TRANK1, SPC25, ZNF519, TIGD2, MIPEP, URB1, ANKMY1, NOSTRIN, CYP2C8, ENTPD1, GPR35, PSMG2, NEDD4L, TCTN3, UTP25, STRC, FRA10AC1, CKMT1A, XYLB, PLCD1, PRELID3A

Column: 13099_2021_474_MOESM6_ESM.xlsx-G_Subdoligranulum_RNT-ens_gene_id; 13099_2021_474_MOESM6_ESM.xlsx-G_Subdoligranulum_RNT-mol_name
Caption: The integral fine mapping results are shown in Additional file 5, **6**  Additional file 6: Table S6. Fine mapping results for gut microbiota in transverse colon
Genes (52): SPC25, ZNF717, ZNF83, CPAP, ZNF175, ATR, STK39, CCDC40, PFN2, CHP2, ZNF880, RAPGEF5, HPS3, OXR1, EIF2A, C1QTNF9, ABRA, TRPC1, ZNF649, GALNTL6, MIPEP, BRD9, G6PC2, ZNF701, AMACR, B3GALT1, ERN2, ANTXR2, SLC5A11, ZNF841, ZNF600, ZNF528, ZKSCAN2, DNAJC21, SLC9A3, SLC38A10, CNOT6L, CARD14, CHST2, SIGLEC12, DHRS9, AADAT, SIGLEC14, GAA, PPP2R1A, LRP12, NOSTRIN, PRMT8, LMTK1, ZDHHC11B, ZNF432, MTMR6

Column: 13099_2021_474_MOESM6_ESM.xlsx-G_Sutterella_RNT-ens_gene_id; 13099_2021_474_MOESM6_ESM.xlsx-G_Sutterella_RNT-mol_name
Caption: The integral fine mapping results are shown in Additional file 5, **6**  Additional file 6: Table S6. Fine mapping results for gut microbiota in transverse colon
Genes (92): ZSCAN21, CYP21A2, CNKSR1, RALA, NARF, MBLAC1, SAP25, UBLCP1, ATF6B, LMCD1, PIGV, FN3KRP, ADRA1B, TAF1B, PSMC3, TRIP6, ZNF384, C9orf40, CYP3A7, RHD, TXNDC16, NOTCH4, AP4M1, PILRA, HLA-C, SAV1, CNPY4, TRIM9, QTGAL, OGFOD3, MUC3A, PCOLCE, PILRB, ZKSCAN5, RHCE, APOM, HLA-DQB1, IL17RA, GRHL1, CEP85, BRD2, ABHD12B, HLA-DRB5, KRT7, EPO, NMRK1, C4A, TECTA, FN3K, LY6G5B, CCDC57, SKIC2, WDR45B, MICB, HLA-DQA2, LDLRAP1, SC5D, AGER, ECHDC1, RBBP9, HEXD, TSPAN10, ARHGAP1, DCXR, PRRT1, HLA-DQB2, ANO2, CYBC1, DHDDS, PYGL, SLC9A1, OXLD1, RRM2, ADA2, HLA-DQA1, RBL2, EGFL8, TAPBPL, MTFR1L, LPIN1, AKTIP, TRIM4, VAMP1, SH3BGRL3, PACSIN3, SDCCAG8, ZNF593, HLA-DOB, DHX36, MICA, BAG6, RNF5

Column: 13099_2021_474_MOESM6_ESM.xlsx-G_unclass_Clostridia_RNT-ens_gene_id; 13099_2021_474_MOESM6_ESM.xlsx-G_unclass_Clostridia_RNT-mol_name
Caption: The integral fine mapping results are shown in Additional file 5, **6**  Additional file 6: Table S6. Fine mapping results for gut microbiota in transverse colon
Genes (54): RNH1, GP6, LRRC61, NLRP2, RIC8A, RPS9, FBLL1, UHRF1, TMEM150B, CAPS, SETDB2, LAIR2, UGT3A2, BET1L, CD151, LONP1, PTDSS2, PGGHG, TMEM176B, LRRC56, DNAJC21, PSMD13, FUT6, CHAF1A, TMC4, DUS3L, DNAAF3, EBPL, TMEM176A, PHRF1, ANKRD24, PHF11, KHDRBS2, VMAC, LILRA3, GIMAP2, LILRA2, RCBTB1, PIDD1, SPRYD7, UBXN6, HRAS, SIRT3, TMEM80, CHID1, RDH13, OSCAR, CRACR2B, CHPF2, B4GALNT4, RPL28, REPIN1, NDUFA3, RNASEH2B

Column: 13099_2021_474_MOESM6_ESM.xlsx-G_unclass_K_Bacteria_RNT-ens_gene_id
Caption: The integral fine mapping results are shown in Additional file 5, **6**  Additional file 6: Table S6. Fine mapping results for gut microbiota in transverse colon
Genes (44): MAP3K1, IL17RC, GSTA1, GRTP1, TRMT10B, SETD9, CPVL, GRHPR, LDHC, CEMIP2, TSG101, ASAP1, SERGEF, CRELD1, SIDT1, SLC25A51, EPDR1, ELMO1, LEPROTL1, EEPD1, GTPBP8, MMUT, PTPN5, VNN1, SLC18B1, CFAP44, WRN, EFR3A, RPUSD3, SAAL1, HOXD1, VNN2, ATP11A, SLC6A1, F10, GTF2H1, GPR141, MCTP2, PATJ, MOXD1, AOAH, CRHR2, CENPQ, IGSF22

Column: 13099_2021_474_MOESM6_ESM.xlsx-G_unclass_K_Bacteria_RNT-mol_name
Caption: The integral fine mapping results are shown in Additional file 5, **6**  Additional file 6: Table S6. Fine mapping results for gut microbiota in transverse colon
Genes (45): SERGEF, GTF2H1, SLC25A51, CRHR2, MMUT, SLC6A1, CENPQ, VNN1, CRELD1, EFR3A, WRN, MOXD1, F10, MAP3K1, GTPBP8, ELMO1, SETD9, CFAP44, PTPN5, CHN2, GPR141, RPUSD3, TRMT10B, GRHPR, SIDT1, ASAP1, GSTA1, CEMIP2, LEPROTL1, HOXD1, CPVL, SLC18B1, LDHC, PATJ, EPDR1, ATP11A, AOAH, IGSF22, TSG101, MCTP2, GRTP1, SAAL1, EEPD1, IL17RC, VNN2

Column: 13099_2021_474_MOESM6_ESM.xlsx-G_Veillonella_RNT-ens_gene_id
Caption: The integral fine mapping results are shown in Additional file 5, **6**  Additional file 6: Table S6. Fine mapping results for gut microbiota in transverse colon
Genes (75): PHACTR2, ALDH9A1, MRPL38, TSNARE1, RRM2, TPK1, PSCA, LY6K, GRHL1, SIRT5, CAPS2, ZC3H3, ST6GALNAC3, TAF1B, VAV2, GIPC2, SEC22A, PPP4R3B, RASGRP3, ADAT2, OR2A7, GYPE, FBF1, KRR1, BRD3OS, MGST3, ARHGEF35, ABHD6, GFOD1, CHTOP, PRPSAP1, LGALS3, ADGRL4, RFX3, WDR5B, IQCH, THEM6, LYNX1, ROPN1, PGS1, SKOR1, RASGEF1B, ARF4, GPIHBP1, MPPE1, PDHB, THBS3, TRIM65, CCDC66, RPP14, NIPA1, TDRD10, EAF2, GLIPR1L2, DCPS, IL6R, QRICH2, MFSD11, YWHAQ, RNF157, IFI44, JARID2, SLC27A3, GLIPR1L1, PNPT1, GLIPR1, SLC39A1, TIPIN, MXRA7, ABAT, ST6GALNAC2, PARP14, GLI4, SLC1A1, TMCO1

Column: 13099_2021_474_MOESM6_ESM.xlsx-G_Veillonella_RNT-mol_name
Caption: The integral fine mapping results are shown in Additional file 5, **6**  Additional file 6: Table S6. Fine mapping results for gut microbiota in transverse colon
Genes (77): IQCH, RRM2, JARID2, PGS1, ADGRL4, IFI44, PHACTR2, ST6GALNAC3, SKOR1, GLIPR1, GYPE, ARHGEF35, RPP14, MFSD11, CAPS2, QRICH2, BRD3OS, GLIPR1L1, MRPL38, MGST3, YWHAQ, PNPT1, LY6K, ZC3H3, RFX3, PPP4R3B, ROPN1, TAF1B, PRPSAP1, SEC22A, TRIM65, PSCA, TSNARE1, SLC39A1, VAV2, WDR5B, KRR1, MPPE1, ALDH9A1, LYNX1, ARF4, LGALS3, PARP14, THEM6, GLI4, TPK1, ST6GALNAC2, GPIHBP1, TDRD10, SLC27A3, EAF2, ABHD6, GFOD1, IL6R, RASGEF1B, GIPC2, OR2A7, RNF157, GRHL1, CTAGE8, RASGRP3, NIPA1, TBC1D7, ADAT2, PDHB, THBS3, SIRT5, FBF1, TIPIN, GLIPR1L2, SLC1A1, CHTOP, DCPS, TMCO1, MXRA7, CCDC66, ABAT

Column: 13099_2021_474_MOESM6_ESM.xlsx-G_Victivallis_RNT-ens_gene_id; 13099_2021_474_MOESM6_ESM.xlsx-G_Victivallis_RNT-mol_name
Caption: The integral fine mapping results are shown in Additional file 5, **6**  Additional file 6: Table S6. Fine mapping results for gut microbiota in transverse colon
Genes (42): PCDHB16, PPARA, ATG7, FCHSD1, PCDHB2, EPB41L4A, RIBC2, SIRAL2, GATAD1, NFRKB, TSLP, APLP2, CSNK2A2, C17orf75, SNRPF, SPMIP8, IL17RA, ATXN10, GOT2, PCDHB12, PCDHA2, RNF14, CNOT1, SLC6A1, RHOT1, BARX2, TAMM41, NUP50, PLLP, TSEN2, SYN2, TMEM98, WDR36, ADA2, NDUFA12, SAMD9L, MKRN2, POLR2C, KCNK9, TRAPPC9, PCDHB8, TTC38

Column: 13099_2021_474_MOESM6_ESM.xlsx-O_Bacteroidales_RNT-ens_gene_id; 13099_2021_474_MOESM6_ESM.xlsx-O_Bacteroidales_RNT-mol_name
Caption: The integral fine mapping results are shown in Additional file 5, **6**  Additional file 6: Table S6. Fine mapping results for gut microbiota in transverse colon
Genes (32): SNTB1, STEAP2, ABCB1, DDRGK1, AADAC, STRN4, CAPZA2, SRI, GTPBP10, CDC25B, DMWD, P2RY12, CALM3, VANGL1, MAVS, CD101, TAF2, EIF2A, ATOH7, FASTKD5, UBOX5, NKPD1, RBM43, CYCS, NOP56, SLC22A15, PNMA8A, TRIM45, NTAQ1, SLC25A16, ITPA, TTF2

Column: 13099_2021_474_MOESM6_ESM.xlsx-O_Burkholderiales_RNT-ens_gene_id; 13099_2021_474_MOESM6_ESM.xlsx-O_Burkholderiales_RNT-mol_name
Caption: The integral fine mapping results are shown in Additional file 5, **6**  Additional file 6: Table S6. Fine mapping results for gut microbiota in transverse colon
Genes (31): RPS3A, AKAP10, RGS17, SBSPON, N4BP2, SLC47A1, PRPSAP2, NOP56, RPL9, SIRPB2, CES1, TVP23B, SIRPB1, PSMF1, MTRF1L, USP22, LGALS9B, DCLK2, LIAS, RBL2, CNKSR3, LPCAT2, NSFL1C, FBXO5, AKTIP, RNF112, SPECC1, GATB, RFC1, KLHL5, RSPO4

Column: 13099_2021_474_MOESM6_ESM.xlsx-O_Clostridiales_RNT-ens_gene_id; 13099_2021_474_MOESM6_ESM.xlsx-O_Clostridiales_RNT-mol_name
Caption: The integral fine mapping results are shown in Additional file 5, **6**  Additional file 6: Table S6. Fine mapping results for gut microbiota in transverse colon
Genes (54): AKAP6, APOBEC3G, AMIGO1, FAM227A, AGBL2, C1QTNF4, SRPK2, KMT2E, DSCC1, DEPTOR, ARHGAP1, LIG3, EGLN3, PTBP2, VPS8, NARS2, CCT6B, TMEM184B, TNFRSF11B, PACSIN3, DRAM2, KCNMB3, MPST, C2orf72, TTC14, APOBEC3D, C1QTNF6, MFN1, GSTM3, GSTM4, TIGD1, SNX6, FOLH1, DMC1, PCYOX1L, TMEM98, DDX17, ZNF236, PLA2G6, TAF2, B3GNT7, NMUR1, PRELID2, TRIOBP, ALPG, EIF4E2, YEATS2, GSTM1, APOBEC3C, AEBP2, ATXN7L2, PSMD2, PSMC3, LGALS2

Column: 13099_2021_474_MOESM6_ESM.xlsx-O_Lactobacillales_RNT-ens_gene_id; 13099_2021_474_MOESM6_ESM.xlsx-O_Lactobacillales_RNT-mol_name
Caption: The integral fine mapping results are shown in Additional file 5, **6**  Additional file 6: Table S6. Fine mapping results for gut microbiota in transverse colon
Genes (22): TBC1D32, WDR25, RASGEF1B, ABT1, BEGAIN, H3C6, BTN3A1, NEDD4L, USP48, BTN2A1, MIPEP, CLXN, C1QTNF9, HTR1D, NBPF3, ZNF322, HSF2, SLC25A29, TRIM38, BTN2A2, BTN3A2, HFE

Column: 13099_2021_474_MOESM6_ESM.xlsx-O_Rhodospirillales_RNT-ens_gene_id; 13099_2021_474_MOESM6_ESM.xlsx-O_Rhodospirillales_RNT-mol_name
Caption: The integral fine mapping results are shown in Additional file 5, **6**  Additional file 6: Table S6. Fine mapping results for gut microbiota in transverse colon
Genes (65): ZNF737, SMIM19, HSD17B11, NOSTRIN, ZNF253, TIMCC, PIP4K2A, NAGK, NUDT9, HPS3, KLHDC4, CD207, ZNF626, STK39, ALDH8A1, SLC22A4, AP3M2, SLC22A5, ACSL6, RNF166, ZNF682, HINT1, NXPE1, ZNF717, ATOX1, B3GALT1, TTC12, TMPRSS5, REXO2, HBS1L, ANK1, CLXN, FBXO41, APRT, ZNF66, CDK20, AGTR1, NAP1L5, DHRS9, ZNF486, RAPGEF6, G6PC2, PTPN13, MANEA, ANKK1, CTU2, FAT2, ZNF506, TNFRSF11B, ZNF90, ANAPC4, KIF3A, VDAC3, NXNL2, B3GLCT, SLC36A1, ADGRL1, AHI1, ZNF333, HSD17B13, GPR158, CHSY3, GM2A, SPC25, ZNF714

Column: 13099_2021_474_MOESM6_ESM.xlsx-O_Selenomonadales_RNT-ens_gene_id
Caption: The integral fine mapping results are shown in Additional file 5, **6**  Additional file 6: Table S6. Fine mapping results for gut microbiota in transverse colon
Genes (96): SNRPC, B3GALNT2, NUCB2, PARP14, RPS13, TMEM87B, ZNF717, ERMAP, PDGFRL, GNA12, MERTK, SNX15, DUS3L, TTL, RPS18, CAPS, RNASEH2C, PSMC3, ILRUN, SDK1, MTMR7, SAC3D1, PACSIN3, TAF11, SVBP, RNPEP, ZNF670, C1orf50, CFAP144, LEMD2, MRM2, PCNX3, GNG4, SNX32, ZNF124, WDR5B, AIDA, PAX8, TRPT1, CPAP, MARK2, EAF2, BRD2, BAK1, PSD4, TMEM9, ZNF669, SERGEF, BROX, ITPR3, TLR5, FUT6, VMAC, CCDC88B, ARHGAP1, ZC3H8, DDX59, ZDHHC2, RGPD8, TAF1A, FKBP2, CFL1, POLR1B, PPP1R14B, CNIH4, MAP3K11, SF3B2, RABL2A, VPS13A, LFNG, IL1RN, FOXJ3, GTF2F1, ADGRE1, CTSW, KLC2, RTP4, RPS10, NAALAD2, SLC25A41, SRPK1, MTMR6, TNNI1, BLTP3A, IP6K3, ROPN1, ASCL5, SCMH1, SEC22A, RPL10A, NDUFA11, HYI, ARL2, DPP3, SCCPDH, ZMYND12

Column: 13099_2021_474_MOESM6_ESM.xlsx-O_Selenomonadales_RNT-mol_name
Caption: The integral fine mapping results are shown in Additional file 5, **6**  Additional file 6: Table S6. Fine mapping results for gut microbiota in transverse colon
Genes (97): RABL2A, SEC22A, IP6K3, TAF1A, PSD4, SNX15, MARK2, SCMH1, TTL, MERTK, CTSW, SLC25A41, CFL1, RPS10, RPS13, BRD2, ROPN1, EAF2, ZNF717, MTMR7, PCNX3, ASCL5, CFAP144, POLR1B, RPS18, ZC3H8, PAX8, TRPT1, TBCE, BLTP3A, ITPR3, TMEM9, TLR5, SNRPC, RNPEP, HYI, NAALAD2, DDX59, ADGRE1, TAF11, PDGFRL, GNA12, KLC2, SAC3D1, MRM2, GNG4, ARL2, DUS3L, RNASEH2C, SDK1, TMEM87B, B3GALNT2, RTP4, FUT6, RPL10A, ZDHHC2, CNIH4, PSMC3, TNNI1, ZMYND12, CAPS, NUCB2, BROX, LEMD2, MTMR6, SF3B2, ZNF669, SRPK1, LFNG, MAP3K11, SERGEF, RGPD8, SVBP, AIDA, FOXJ3, PPP1R14B, FKBP2, ILRUN, VMAC, ZNF670, ERMAP, C1orf50, CPAP, ARHGAP1, WDR5B, PARP14, DPP3, PACSIN3, VPS13A, CCDC88B, GTF2F1, ZNF124, BAK1, SNX32, IL1RN, SCCPDH, NDUFA11

Column: 13099_2021_474_MOESM6_ESM.xlsx-P_Firmicutes_RNT-ens_gene_id; 13099_2021_474_MOESM6_ESM.xlsx-P_Firmicutes_RNT-mol_name
Caption: The integral fine mapping results are shown in Additional file 5, **6**  Additional file 6: Table S6. Fine mapping results for gut microbiota in transverse colon
Genes (66): PACSIN3, APOBEC3D, EIF2A, TAF2, EEF1AKMT2, LHPP, C1QTNF6, IP6K3, RPS18, DSCC1, SRPK1, AEBP2, AGBL2, GPR27, RPL10A, LEMD2, XYLB, TAF11, BRD2, PSMC3, GSTM4, ITPR3, ILRUN, APOBEC3G, GSTM1, MOBP, TNFRSF11B, EXOG, ARHGAP1, PIAS2, DRAM2, PLA2G6, BAK1, CTIF, RPL14, BLTP3A, RPS23, TTC21A, TRIOBP, C1QTNF4, ATXN7L2, FOLH1, PRP4K, TMTC1, LGALS2, ATG10, UROS, MPST, DEPTOR, RPSA, GSTM3, ECI2, DDX17, DMC1, ZNF236, RPS10, GORASP1, AMIGO1, APOBEC3C, FAM227A, TMEM184B, KATNAL2, AADAC, P2RY12, SNRPC, CCDC91

Column: 13099_2021_474_MOESM6_ESM.xlsx-P_Lentisphaerae_RNT-ens_gene_id
Caption: The integral fine mapping results are shown in Additional file 5, **6**  Additional file 6: Table S6. Fine mapping results for gut microbiota in transverse colon
Genes (49): FCHSD1, SIRAL2, POLR2C, TBCA, RNF14, YEATS4, PRMT8, NDUFA12, AP3B1, MYLK4, TTC38, WDR41, NUP107, PPARA, CRACR2A, PCDHB16, SPMIP8, PCDHB12, GOT2, PLLP, PNPT1, FRS2, LYZ, CSNK2A2, SCAMP1, RIBC2, AKAP3, NUP50, ADA2, NQO2, IL17RA, PCDHA2, RHOT1, ZBED3, TMEM98, CCT2, DMRTA1, SNRPF, PCDHB2, PRP4K, ATXN10, PSMG4, C17orf75, PPP4R3B, ANAPC4, EEF1E1, DEK, CNOT1, PCDHB8

Column: 13099_2021_474_MOESM6_ESM.xlsx-P_Lentisphaerae_RNT-mol_name
Caption: The integral fine mapping results are shown in Additional file 5, **6**  Additional file 6: Table S6. Fine mapping results for gut microbiota in transverse colon
Genes (50): PPARA, PPP4R3B, DMRTA1, FRS2, EEF1E1, PCDHB16, SNRPF, YEATS4, NQO2, SCAMP1, TMEM98, TTC38, SIRAL2, PDE8B, AKAP3, PCDHB12, RIBC2, IL17RA, PCDHB8, DEK, RNF14, SPMIP8, WDR41, PCDHB2, LYZ, CNOT1, PRP4K, RHOT1, PCDHA2, POLR2C, ATXN10, AP3B1, PSMG4, C17orf75, NUP50, PNPT1, PLLP, ZBED3, TBCA, CSNK2A2, MYLK4, ADA2, GOT2, NDUFA12, CCT2, NUP107, PRMT8, CRACR2A, FCHSD1, ANAPC4

Column: 13099_2021_474_MOESM6_ESM.xlsx-P_Proteobacteria_RNT-ens_gene_id; 13099_2021_474_MOESM6_ESM.xlsx-P_Proteobacteria_RNT-mol_name
Caption: The integral fine mapping results are shown in Additional file 5, **6**  Additional file 6: Table S6. Fine mapping results for gut microbiota in transverse colon
Genes (40): GRM2, NT5DC2, DEK, NRXN1, ATP8B3, UGGT2, NUTM2E, TAF1A, TMEM254, NEK4, THOP1, SFMBT1, JSRP1, LAMP5, SFTPD, GLYCTK, AMH, NCLN, CLDN10, STAB1, LEFTY1, NUTM2B, PLAC9, CNIH4, ITIH4, PRXL2A, TLR5, ZNF554, ELAC2, CSNK1G2, RFT1, AIDA, SMIM24, CDRT15, LSM7, H3-3A, PPM1M, AP3D1, ACTR8, BROX

Column: 13099_2021_474_MOESM4_ESM.xlsx-Sheet1-Table_S4_Top_14_overlapped_candidate_gene_for_defferent_microbial_traits
Caption: We summarized overlapped candidate genes for different microbial traits (Fig. 1, Additional file **4**)  Additional file 4: Table S4. Top 14 overlapped candidate gene for defferent microbial traits
Genes (11): CYP3A7, WDR5B, PKD1L2, NDUFV3, APOL4, SLC47A1, TSTD1, SH3PXD2B, GOLGA8B, PJVK, SFTPD
